Source: Rummagene, which extracts columns of genes from supplementary tables. Genes are given as human symbols even where the study used another organism, and not in the table's order.

Genes (441): AADAT ABAT ABCB10 ABHD14B ACAA1 ACAA2 ACAD8 ACADM ACADS ACADSB ACAT1 ACAT2 ACLY ACO1 ACO2 ACOT13 ACOT7 ACOX1 ACP6 ACSM3 ACSS2 ACTR2 ACTR3 ADH5 ADI1 ADK AGMAT AGXT AHCY AIFM1 AK2 AK3 AK4 AKR1A1 AKR1D1 ALAD ALB ALDH1A1 ALDH2 ALDH3A2 ALDH4A1 ALDH5A1 ALDH7A1 ALDOB ALKBH5 AMT ANXA2 ANXA4 ANXA5 ANXA6 AP1B1 AP2B1 AP2M1 APRT ARF1 ARF6 ARHGDIA ARIH1 ARPC1A ARPC1B ARPC2 ARPC4 ASL ASS1 ATIC ATOX1 ATP1A1 ATP5F1A ATP5F1C ATP5F1E ATP5PD ATP5PO ATP6V1A BBOX1 BCKDHB BHMT BKGD BLMH BPHL BPNT1 C1QBP C3 CA2 CA3 CALR CAND1 CAPZA2 CAPZB CAT CBR1 CBR4 CBS CCT2 CCT3 CCT4 CCT5 CCT8 CDC42 CISD1 CLIC4 CNDP2 COMT COQ8A COQ9 COX4I1 COX5A COX6B1 CPOX CPS1 CPT2 CRAT CROT CRYZ CS CSNK2A1 CSTB CTH CYB5B CYB5R3 DARS1 DCPS DDAH1 DDB1 DDC DDT DECR1 DECR2 DHFR DLD DMGDH DNPEP DPYD DPYS DSTN DYNLL2 ECH1 ECHDC3 ECHS1 ECI1 ECI2 EEF1A1 EEF1E1 EEF2 EHHADH EIF2S1 EIF4A2 EIF6 ENO1 EPHX2 ERH ESD ETFA ETFDH FAH FAHD1 FARS2 FARSB FASN FBP1 FDPS FDX1 FDXR FH FHIT FKBP4 FTCD GALE GALK1 GALM GAPDH GBE1 GCAT GCDH GCHFR GCK GCSH GDI2 GK GLDC GLO1 GLOD4 GLUD1 GLUL GNE GNMT GNPNAT1 GORASP2 GOT1 GOT2 GPD1 GPHN GPI GPT2 GPX4 GRHPR GSR GSS GSTK1 GSTO1 GSTT1 GSTZ1 H3-3B HAAO HADH HAGH HAO1 HARS1 HBA1 HDHD2 HDHD3 HGD HIBADH HIBCH HINT1 HMGB1 HMGCL HMGCS1 HNMT HOGA1 HPD HPX HSD11B1 HSD17B10 HSDL2 HSP90AA1 HSP90AB1 HSP90B1 HSPA2 HSPA5 HSPA8 HSPA9 HSPD1 HTATIP2 IDH1 IDH2 IDH3A IMPA1 IVD KARS1 KHK KYAT1 KYAT3 LACTB2 LAP3 LDHA LTA4H LYPLA2 LYPLAL1 MANF MAOB MAP2K1 MAT1A MCCC2 MCEE MCTS1 MDH1 MDH2 MECR MIF MLYCD MMAB MMUT MPST MRPL17 MSRA MTAP MTPN MYO6 NAA50 NAPRT NAT2 NAXE NDUFA2 NFS1 NIT2 NQO2 NUDT21 OAT OLA1 OTC OXSM P4HB PAH PARK7 PCBD1 PCBD2 PCCB PCK1 PCTP PDCD6IP PDHA1 PDHB PDIA3 PDS5A PDXK PEBP1 PECR PEX5 PFKL PGAM5 PGD PGK1 PGM2 PHYH PITPNB PITRM1 PMM2 PMVK PNPO POLG2 POR PPA1 PPID PPIF PPP2CA PRDX1 PRDX3 PRDX4 PRDX6 PRKAA2 PRKAG1 PRPS1 PSMA2 PSMA3 PSMA4 PSMA6 PSMA7 PSMB1 PSMB2 PSMB3 PSMB4 PSMB7 PSMD11 PTGES3 PTGR2 PTGR3 PTPN11 PYGB PYGL QDPR RAB18 RAB1A RACK1 RAD23B RAN RANBP1 RARS1 RDX RGN RIDA RNH1 RPL30 RPS11 RPS12 RPS15A RPS16 RPS17 RPS2 RPS20 RPS21 RPS23 RPS25 RPS26 RPS3 RPS3A RPS4X RPS6 RPS8 RPSA RUVBL1 SAR1A SAR1B SAT2 SDHA SDHB SEC14L2 SEC22B SEC23A SEC24A SEPSECS SERPINA1 SGPL1 SH3BGRL SHMT1 SHMT2 SIRT5 SLC25A5 SLC2A2 SND1 SNRPD3 SNX3 SOD1 SOD2 SORD SRP9 SUCLG1 SUCLG2 SUPV3L1 TALDO1 TARS1 TCP1 TGM2 TKT TNPO1 TPI1 TPT1 TRAP1 TRNT1 TTPA TTR TXN TXNRD2 UBA1 UBE2K UBE2L3 UBE2N UBE2V2 UCHL5 UGDH UGP2 UPF1 UQCRC1 UQCRC2 UQCRFS1 UQCRH USO1 VAPA VAPB VCL VCP VDAC1 VDAC3 VPS29 XDH XPO1 XYLB YWHAB YWHAE YWHAG YWHAQ YWHAZ
Column: mmc5.xlsx-B-Lysine-Gene; mmc5.xlsx-D-Serine-Gene
Caption: each cysteine and lysine of a proximal N-acetylated CysLys pair (≤11.5Å) was considered independently (**Table S4**)  Table S4. Conservation of Residues from Surface Pairs, Related to Figures 4 and 5Conservation of surface lysine, cysteine and serine residues from CysLys or SerLys pairs ≤ 11.5Å apart in mouse in the genomes of 66 other species

Genes (376): AADAT ABAT ABCB10 ACAA1 ACAA2 ACAD8 ACADM ACADS ACADSB ACAT1 ACAT2 ACLY ACO1 ACO2 ACOT7 ACOX1 ACP6 ACSM3 ACSS2 ACTR3 ADH5 ADI1 ADK AGMAT AGXT AHCY AIFM1 AK2 AK3 AKR1D1 ALAD ALB ALDH1A1 ALDH2 ALDH3A2 ALDH4A1 ALDH5A1 ALDH7A1 ALDOB ALKBH5 AMT ANXA2 ANXA4 ANXA6 AP1B1 AP2B1 AP2M1 ARF6 ARIH1 ARPC1A ARPC1B ARPC2 ARPC4 ASL ASS1 ATIC ATOX1 ATP1A1 ATP5F1C ATP5F1E ATP5PD ATP5PO ATP6V1A BBOX1 BCKDHB BHMT BKGD BLMH BPHL BPNT1 C1QBP C3 CA2 CA3 CALR CAND1 CAPZB CAT CBS CCT2 CCT3 CCT4 CCT5 CCT8 CDC42 CISD1 CLIC4 CNDP2 COMT COQ8A COQ9 COX4I1 COX5A CPOX CPS1 CPT2 CRAT CROT CRYZ CS CSTB CTH CYB5B CYB5R3 DARS1 DCPS DDAH1 DDB1 DDC DDT DECR1 DECR2 DLD DNPEP DPYD DPYS DSTN ECHDC3 ECHS1 ECI1 ECI2 EEF1E1 EEF2 EHHADH EIF2S1 EIF6 ENO1 EPHX2 ERH ESD ETFA ETFDH FAH FAHD1 FARS2 FARSB FASN FBP1 FDPS FDX1 FDXR FH FKBP4 FTCD GALE GALK1 GAPDH GBE1 GCAT GCDH GCHFR GCK GCSH GDI2 GK GLDC GLO1 GLOD4 GLUL GNE GNMT GNPNAT1 GORASP2 GOT1 GOT2 GPD1 GPHN GPT2 GPX4 GRHPR GSR GSS GSTO1 GSTT1 GSTZ1 H3-3B HAAO HADH HAGH HAO1 HARS1 HDHD2 HDHD3 HGD HIBADH HIBCH HINT1 HMGB1 HMGCL HMGCS1 HNMT HOGA1 HPD HPX HSDL2 HSP90AA1 HSP90AB1 HSP90B1 HSPA2 HSPA8 HSPA9 HTATIP2 IDH1 IDH2 IDH3A IMPA1 IVD KARS1 KHK KYAT1 KYAT3 LACTB2 LAP3 LDHA LTA4H LYPLA2 LYPLAL1 MANF MAOB MAP2K1 MAT1A MCCC2 MCEE MDH1 MECR MIF MLYCD MMAB MMUT MRPL17 MSRA MTAP MTPN MYO6 NAA50 NAPRT NAT2 NAXE NDUFA2 NFS1 NIT2 NUDT21 OAT OLA1 OTC OXSM P4HB PAH PARK7 PCCB PCK1 PCTP PDCD6IP PDHA1 PDHB PDIA3 PDS5A PDXK PEBP1 PEX5 PFKL PGAM5 PGD PGM2 PHYH PITPNB PITRM1 PMM2 PMVK PNPO POLG2 POR PPA1 PPIF PPP2CA PRDX1 PRDX3 PRDX4 PRDX6 PRKAA2 PRKAG1 PRPS1 PSMA6 PSMB1 PSMB2 PSMB3 PSMB4 PSMB7 PSMD11 PTGES3 PTGR2 PTGR3 PTPN11 PYGB QDPR RAB18 RAB1A RACK1 RAD23B RANBP1 RARS1 RGN RNH1 RPL30 RPS12 RPS15A RPS16 RPS2 RPS20 RPS23 RPS25 RPS26 RPS3A RPS6 RPS8 RUVBL1 SDHA SDHB SEC14L2 SEC23A SEC24A SEPSECS SERPINA1 SGPL1 SH3BGRL SHMT1 SHMT2 SIRT5 SLC25A5 SLC2A2 SND1 SOD1 SOD2 SORD SRP9 SUPV3L1 TARS1 TCP1 TGM2 TKT TNPO1 TPI1 TPT1 TRAP1 TRNT1 TTPA TTR TXN TXNRD2 UBA1 UBE2K UBE2L3 UBE2N UCHL5 UGDH UGP2 UPF1 UQCRC1 UQCRFS1 UQCRH USO1 VAPA VAPB VCL VCP VDAC1 VDAC3 VPS29 XDH XPO1 XYLB YWHAB YWHAE YWHAG YWHAQ YWHAZ
Column: mmc5.xlsx-C-Cysteine-Gene

Genes (290): AADAT ABAT ABCB10 ACAA1 ACAA2 ACADM ACADS ACAT2 ACLY ACO1 ACO2 ACOT7 ACSM3 ACSS2 ACTR3 ADH5 ADI1 ADK AGMAT AHCY AK2 AK3 AKR1D1 ALB ALDH1A1 ALDH4A1 ALDH5A1 ALDH7A1 ALDOB AMT ANXA2 ANXA6 AP1B1 AP2B1 AP2M1 ARF6 ARIH1 ARPC1A ARPC1B ARPC2 ARPC4 ASS1 ATIC ATOX1 ATP1A1 ATP6V1A BBOX1 BCKDHB BHMT BKGD BLMH BPNT1 C1QBP C3 CA3 CALR CAND1 CAPZB CAT CBS CCT2 CCT3 CCT4 CCT5 CCT8 CISD1 CLIC4 CNDP2 COMT COQ8A COX4I1 CPOX CPS1 CRAT CROT CS CYB5R3 DARS1 DDAH1 DDB1 DDC DDT DECR2 DLD DNPEP DPYD DPYS DSTN ECHS1 ECI1 EEF1E1 EEF2 EIF2S1 EIF6 ENO1 EPHX2 ERH ESD ETFA ETFDH FAH FAHD1 FARS2 FARSB FASN FBP1 FDPS FKBP4 GAPDH GBE1 GCAT GCHFR GCK GDI2 GK GLDC GLOD4 GLUL GNE GNMT GNPNAT1 GOT1 GOT2 GPD1 GPHN GPT2 GPX4 GSR GSS GSTO1 GSTT1 H3-3B HAAO HADH HAO1 HARS1 HDHD2 HDHD3 HGD HIBADH HIBCH HINT1 HMGB1 HMGCL HMGCS1 HNMT HPD HSDL2 HSP90AA1 HSP90AB1 HSPA2 HSPA8 HSPA9 HTATIP2 IDH1 IDH3A IMPA1 KHK KYAT1 KYAT3 LACTB2 LDHA LYPLA2 LYPLAL1 MANF MAOB MAP2K1 MAT1A MCCC2 MCEE MECR MIF MLYCD MMAB MMUT MRPL17 MSRA MTPN MYO6 NAPRT NAXE NFS1 NUDT21 OAT OLA1 OTC OXSM P4HB PAH PARK7 PCCB PCK1 PDCD6IP PDHA1 PDHB PDIA3 PDS5A PDXK PEX5 PFKL PGD PGM2 PHYH PITPNB PITRM1 PNPO POLG2 POR PPA1 PPP2CA PRDX6 PRKAA2 PRPS1 PSMA6 PSMB1 PSMB7 PSMD11 PTGES3 PTGR2 PTGR3 PTPN11 PYGB QDPR RAB1A RACK1 RAD23B RANBP1 RARS1 RGN RNH1 RPL30 RPS12 RPS15A RPS16 RPS2 RPS23 RPS25 RPS26 RPS3A RPS6 RPS8 SDHB SEC14L2 SEC23A SEC24A SEPSECS SGPL1 SH3BGRL SHMT1 SHMT2 SIRT5 SLC25A5 SLC2A2 SND1 SOD1 SRP9 SUPV3L1 TARS1 TCP1 TGM2 TNPO1 TPI1 TPT1 TRAP1 TRNT1 TTPA TTR TXN TXNRD2 UBA1 UBE2K UBE2L3 UBE2N UCHL5 UGDH UGP2 UPF1 USO1 VAPA VCL VCP VDAC3 XDH XPO1 XYLB YWHAB YWHAE YWHAG YWHAQ YWHAZ
Column: mmc3.xlsx-B-Individual_CysLys_Pairs-Gene
Caption: considered conserved only if both the cysteine and lysine were present in the ortholog (**Table S2**)  Table S2. Conservation of Surface Pairs, Related to Figures 2, 3, 4, and 5Conservation CysLys or SerLys ≤ 11.5Å apart in mouse in the genomes of 66 other species

Genes (437): AADAT ABAT ABCB10 ABHD14B ACAA1 ACAA2 ACAD8 ACADM ACADS ACADSB ACAT1 ACAT2 ACLY ACO1 ACO2 ACOT13 ACOT7 ACOX1 ACP6 ACSM3 ACSS2 ACTR2 ACTR3 ADH5 ADI1 ADK AGMAT AGXT AHCY AIFM1 AK2 AK3 AK4 AKR1A1 AKR1D1 ALAD ALB ALDH1A1 ALDH2 ALDH3A2 ALDH4A1 ALDH5A1 ALDH7A1 ALDOB ALKBH5 AMT ANXA2 ANXA4 ANXA5 ANXA6 AP1B1 AP2B1 AP2M1 APRT ARF1 ARF6 ARHGDIA ARIH1 ARPC1A ARPC1B ARPC2 ARPC4 ASL ASS1 ATIC ATOX1 ATP1A1 ATP5F1A ATP5F1C ATP5F1E ATP5PD ATP5PO ATP6V1A BBOX1 BCKDHB BHMT BKGD BLMH BPHL BPNT1 C1QBP C3 CA2 CA3 CALR CAND1 CAPZA2 CAPZB CAT CBR1 CBR4 CBS CCT2 CCT3 CCT4 CCT5 CCT8 CDC42 CLIC4 CNDP2 COMT COQ8A COQ9 COX4I1 COX6B1 CPOX CPS1 CPT2 CRAT CROT CRYZ CS CSNK2A1 CSTB CTH CYB5B CYB5R3 DARS1 DCPS DDAH1 DDB1 DDC DDT DECR1 DECR2 DHFR DLD DMGDH DNPEP DPYD DPYS DSTN DYNLL2 ECH1 ECHDC3 ECHS1 ECI1 ECI2 EEF1A1 EEF1E1 EEF2 EHHADH EIF2S1 EIF4A2 EIF6 ENO1 EPHX2 ERH ESD ETFA ETFDH FAH FAHD1 FARS2 FARSB FASN FBP1 FDPS FDX1 FDXR FH FHIT FKBP4 FTCD GALE GALK1 GALM GAPDH GBE1 GCAT GCDH GCHFR GCK GCSH GDI2 GK GLDC GLO1 GLOD4 GLUD1 GLUL GNE GNMT GNPNAT1 GORASP2 GOT1 GOT2 GPD1 GPHN GPI GPT2 GPX4 GRHPR GSR GSS GSTK1 GSTO1 GSTT1 GSTZ1 H3-3B HAAO HADH HAGH HAO1 HARS1 HBA1 HDHD2 HDHD3 HGD HIBADH HIBCH HINT1 HMGB1 HMGCL HMGCS1 HNMT HOGA1 HPD HPX HSD11B1 HSD17B10 HSDL2 HSP90AA1 HSP90AB1 HSP90B1 HSPA2 HSPA5 HSPA8 HSPA9 HSPD1 HTATIP2 IDH1 IDH2 IDH3A IMPA1 IVD KARS1 KHK KYAT1 KYAT3 LACTB2 LAP3 LDHA LTA4H LYPLA2 LYPLAL1 MANF MAOB MAP2K1 MAT1A MCCC2 MCEE MCTS1 MDH1 MDH2 MECR MIF MLYCD MMAB MMUT MPST MRPL17 MSRA MTAP MTPN MYO6 NAA50 NAPRT NAT2 NAXE NDUFA2 NFS1 NIT2 NQO2 OAT OLA1 OTC OXSM P4HB PAH PARK7 PCBD1 PCBD2 PCCB PCK1 PCTP PDCD6IP PDHA1 PDHB PDIA3 PDS5A PDXK PEBP1 PECR PEX5 PFKL PGAM5 PGD PGK1 PGM2 PHYH PITPNB PITRM1 PMM2 PMVK PNPO POLG2 POR PPA1 PPID PPIF PPP2CA PRDX1 PRDX3 PRDX4 PRDX6 PRKAA2 PRKAG1 PRPS1 PSMA2 PSMA3 PSMA4 PSMA6 PSMA7 PSMB1 PSMB2 PSMB3 PSMB4 PSMB7 PSMD11 PTGES3 PTGR2 PTGR3 PTPN11 PYGB PYGL QDPR RAB18 RAB1A RACK1 RAD23B RAN RANBP1 RARS1 RDX RGN RIDA RNH1 RPL30 RPS11 RPS12 RPS15A RPS16 RPS17 RPS2 RPS20 RPS21 RPS23 RPS25 RPS26 RPS3 RPS3A RPS4X RPS6 RPS8 RPSA RUVBL1 SAR1A SAR1B SAT2 SDHA SDHB SEC14L2 SEC22B SEC23A SEC24A SEPSECS SERPINA1 SGPL1 SH3BGRL SHMT1 SHMT2 SIRT5 SLC25A5 SLC2A2 SND1 SNRPD3 SNX3 SOD1 SOD2 SORD SRP9 SUCLG1 SUCLG2 SUPV3L1 TALDO1 TARS1 TCP1 TGM2 TKT TNPO1 TPI1 TPT1 TRAP1 TRNT1 TTPA TTR TXN TXNRD2 UBA1 UBE2K UBE2L3 UBE2N UBE2V2 UCHL5 UGDH UGP2 UPF1 UQCRC1 UQCRC2 UQCRFS1 USO1 VAPA VAPB VCL VCP VDAC1 VDAC3 VPS29 XDH XPO1 XYLB YWHAB YWHAE YWHAG YWHAQ YWHAZ
Column: mmc3.xlsx-C-Individual_SerLys_Pairs-Gene

Paper: PMC6092265
